Source: Rummagene, which extracts columns of genes from supplementary tables. Genes are given as human symbols even where the study used another organism, and not in the table's order.

Genes (13): PSMD1 RPS13 RPS15 RPS16 RPS17 RPS18 RPS19 RPS20 RPS21 RPS23 RPS24 RPS25 RPS5
Column: games_v10i1e29137_app2.docx-2-
Caption: exergames, target outcome (eg, anxiety), and target study design (eg, RCT and clinical trial). **Multimedia Appendix 2**

Paper: PMC8887639
